Paper: PMC5935751
Source: Rummagene, which extracts columns of genes from supplementary tables. Genes are given as human symbols even where the study used another organism, and not in the table's order.

Column: 41598_2018_Article_25291.nxml--Satellite_ID
Caption: reaches of the Yellow River, central China (Fig. 1). In January and February from 201**3**  Marking information of whooper swans wintering in the Sanmenxia Reservoir area, central China from 2015 to 2016. A: Adult, J: Juvenile, M: Male, F: Female; “/” means no leg ringS01S02S03S04S05S06S07S08S09S10S11S12S13S14S15S16S17S18S19S20S21S22S23S24S25S26S27S28S29S30S31
Genes (17): HTR1E, RPS24, RPS15, RPS28, RPS18, RPS29, RPS27, RPS16, RPS17, RPS13, RPS26, RPS19, RPS20, FAU, RPS25, RPS23, RPS21
